Paper: PMC9399422
Source: Rummagene, which extracts columns of genes from supplementary tables. Genes are given as human symbols even where the study used another organism, and not in the table's order.

Column: DataSheet1.DOCX-0-Symbol
Caption: Click here for additional data file
Genes (48): ACLY, AHNAK2, AIM2, ATP8B3, C2orf81, CRELD2, CUX2, DCAF17, DCHS2, DNAH10, DNAH17, DNAH3, DRC8, ECEL1, ESX1, GP1BA, GPRC5A, HFE, IQGAP2, KIR2DS4, KMT2C, KRT10, MAMDC4, NLN, NPHP3, PAPSS2, PCNT, PLCB3, POLR2J3, POM121C, PRAMEF13, PRAMEF22, PRRC2A, PTPRF, RPL29, SANBR, SEH1L, SETDB1, SIGLEC1, SKIC8, SKOR2, SLC18B1, SPATA31A3, SPATA31C1, TBC1D1, TGM1, VPS13D, ZNF322

Column: DataSheet1.DOCX-1-Symbol
Caption: Click here for additional data file
Genes (12): C2orf81, CRELD2, DCHS2, DNAH17, GPRC5A, NLN, NPHP3, PAPSS2, PTPRF, SANBR, TBC1D1, VPS13D

Column: DataSheet1.DOCX-2-Symbol
Caption: Click here for additional data file
Genes (5): ATP8B3, CUX2, DRC8, ECEL1, HFE

Column: DataSheet1.DOCX-3-Symbol
Caption: Click here for additional data file
Genes (7): ESX1, GP1BA, KMT2C, MAMDC4, PCNT, PRRC2A, SPATA31C1
